Source: Rummagene, which extracts columns of genes from supplementary tables. Genes are given as human symbols even where the study used another organism, and not in the table's order.

Genes (237): ACTB ACTG1 ADH1C AGR2 AKR1B10 AKR1C1 AKR1C3 ALDH3A1 ANKRD36C ANXA10 APOL1 APP APRT AQP5 ARLN ATF3 ATP5F1D ATP5F1E ATP5MC3 ATP5ME ATP5MJ ATP5MK ATP5PO B2M BLVRB C19orf33 CA2 CALM2 CCL20 CD74 CDH1 CEACAM5 CFL1 CHCHD2 CLDN18 CLDN4 COTL1 COX6C COX7A2 COX7B COX7C COX8A COXFA4 CTSE CXCL5 CXCL8 CYCS CYSTM1 DBI EEF1B2 EIF1 EIF2S2 EIF5A ELF3 F3 FAU FTH1 FTL GKN1 GPX2 GRN GSN GSTA1 GSTP1 H2AZ1 HLA-A HLA-B HLA-C HSPA1A HSPA1B HSPB1 HSPE1 ID2 ID3 IDH1 IFI27 IFI6 IGFBP2 IL32 ITM2B JUND KLF6 KRT18 KRT8 LGALS3BP LGALS4 LIPH LSR LYZ MGST1 MIA MRPL52 MT-ATP6 MT-CO1 MT-CO2 MT-CO3 MT-CYB MT-ND1 MT-ND2 MT-ND3 MT-ND4 MT-ND4L MT-ND5 MT1G MT1X MT2A MUC1 MUC5AC MUC6 MUCL3 NDRG1 NFKBIA NOP10 NUPR1 OAZ1 PDE4C PFN1 PGC PHGR1 PIGR PKIB PLAC8 PLAUR POMP PPDPF PRDX5 PRSS1 PSAT1 PSCA RAB11FIP1 RAN REG4 RNASE1 RPL10 RPL10A RPL11 RPL12 RPL13 RPL13A RPL14 RPL18 RPL18A RPL19 RPL21 RPL22 RPL22L1 RPL23 RPL23A RPL24 RPL26 RPL27 RPL27A RPL28 RPL29 RPL30 RPL31 RPL32 RPL34 RPL35 RPL35A RPL36 RPL36A RPL37 RPL37A RPL38 RPL39 RPL41 RPL5 RPL6 RPL7 RPL7A RPL8 RPL9 RPLP0 RPLP1 RPLP2 RPS10 RPS12 RPS13 RPS14 RPS15 RPS15A RPS16 RPS17 RPS18 RPS20 RPS21 RPS23 RPS24 RPS25 RPS26 RPS27 RPS27A RPS28 RPS29 RPS3 RPS3A RPS4X RPS5 RPS6 RPS7 RPS8 S100A10 S100A14 S100A4 S100P SAT1 SDC4 SEC61B SEC61G SERPINA1 SH3BGRL3 SLC12A2 SLIRP SNRPG SOX4 SPINT2 SQSTM1 TACSTD2 TCN1 TFF1 TFF2 TM4SF1 TMSB4X TPT1 TSPAN8 TUBA1B TXN TXNDC17 UBC UQCR10 UQCRH UQCRQ VIM VMP1 WFDC2 YBX1
Column: 41467_2022_33165_MOESM4_ESM.xlsx-Cluster_2_Pit_cell_prog_II-List_of_gene_markers_characteristic_of_cluster_2_Pit_cell_progenitors_II
Caption: 2a. After 6 h, cells were sorted based on GFP signal, resulting in the **3**  Supplementary Dataset 3

Genes (534): ABCC3 ABHD2 ABLIM1 ACTB ACTG1 ACTN4 ADGRF1 ADH1C AGR2 AHNAK AHR AKR1B10 AKR1C1 AKR1C2 ANKRD36C ANXA10 ANXA11 ANXA2 ANXA3 ANXA5 APEX1 APOL1 APRT AQP5 AREG ARPC1A ASNS ASS1 ATF4 ATP5F1A ATP5MC1 ATP5MC2 ATP5MJ ATP8B1 B4GALNT3 B4GALT1 BAX BCAS1 BEX3 BHLHE40 BIK BIRC3 BLVRB BNIP3 BPIFB1 BRK1 BSG BTF3 C12orf75 C19orf33 C19orf53 C1QBP CA2 CALM2 CAMK2N1 CAPG CAPN8 CCL26 CCND1 CCNG1 CD24 CD44 CD55 CD59 CD63 CD74 CD99 CDH1 CDKN1A CEACAM5 CFL1 CHCHD2 CHP1 CIB1 CKS2 CLDN1 CLDN18 CLDN4 CLIC1 CLTB CNN3 COMMD6 COX17 COX7C COXFA4 COXFA4L3 CSTB CTNNA1 CTNND1 CTSC CTSD CTSE CXCL5 CYP1B1 CYP2C18 CYP2S1 CYP3A5 CYSTM1 DDX17 DMKN DNAJB1 DNM2 DSG2 DUSP1 DUSP4 DUSP5 DUT EBP ECHS1 EDF1 EDN2 EEF1A1 EEF1B2 EEF1D EEF2 EEIG1 EFCAB14 EFHD2 EFNA1 EID1 EIF3E EIF3F EIF3L EIF5A ELF3 ENO1 ENY2 EPCAM EPHA2 EPS8 EPS8L1 ERBIN ERH ERO1A EZR F11R F2RL1 F3 FA2H FABP5 FAM107B FAU FBL FBLIM1 FDPS FLNB FOXA3 FTH1 FTL GADD45GIP1 GALNT3 GAPDH GFPT1 GGCT GKN1 GKN2 GLUL GOLM1 GPRC5A GPX1 GSN GSTM3 GTF3A H2AZ1 H3-3A H4C3 HINT1 HK2 HLA-A HLA-E HMGB1 HMGB2 HMGCS1 HMGN2 HMGN3 HNRNPA1 HNRNPA2B1 HNRNPC HPGD HSP90AA1 HSP90AB1 HSP90B1 HSPA1A HSPA8 HSPB1 HSPD1 HSPE1 ID1 IDH1 IDI1 IFI27 IFI6 IFNGR2 IGFBP2 INF2 ISG20 ITGA2 ITGB1 ITGB4 ITLN1 ITPR3 JAG1 JPT1 JUNB JUND JUP KCNK1 KLF2 KLF4 KLF5 KLF6 KRT19 KRT7 KRT8 LAMA3 LAMB3 LDHA LDHB LDLR LGALS1 LGALS4 LIPH LLGL2 LMNA LMO7 LPCAT4 LRRFIP1 LSR LY6E LYZ MACC1 MAL2 MARCKS MGLL MGST3 MIA MIDN MIF MISP MLPH MMP14 MPC2 MSMO1 MT-ATP6 MT-CO2 MT-CO3 MT-CYB MT-ND1 MT-ND2 MT-ND4 MT1E MT1F MT1G MT1H MT1X MT2A MTHFD2 MUC1 MUC5AC MUC6 MUCL3 MVD MVP MXD1 MYEOV MYH14 MYH9 MYL12A MYL12B MYL6 MYO5B MYRF MZT2A MZT2B NACA NAP1L1 NDRG1 NDUFS5 NENF NHERF2 NHP2 NICOL1 NME1 NPC2 NPM1 NQO1 NUCLEOLIN NUPR1 OST4 PARD6B PARK7 PCBD1 PCLAF PCSK7 PDCD6IP PDE4C PDLIM1 PDLIM5 PFDN4 PFDN5 PGC PHGR1 PHLDA2 PHPT1 PIGR PIM1 PKIB PKM PKP3 PLAC8 PLAUR PLEC PLXNB2 PNPLA2 POLR1D POLR2L PPA1 PPARD PPIA PPIB PRDX2 PRDX3 PRDX5 PRSS1 PRSS2 PRSS3 PRSS8 PSAP PSAT1 PSCA PSMA2 PSMB1 PTMA PTTG1 PTTG1IP QSOX1 RAB11FIP1 RAB27B RAB5B RACK1 RAMP1 RAN RANBP1 RAP2B RASEF RBIS RBMS1 REG1A REG4 RFLNA RHOC RHOF RIOK3 RNF128 RPL10 RPL10A RPL11 RPL12 RPL13 RPL13A RPL14 RPL15 RPL17 RPL18 RPL18A RPL19 RPL21 RPL22 RPL23 RPL23A RPL24 RPL26 RPL27 RPL27A RPL28 RPL29 RPL3 RPL30 RPL31 RPL32 RPL34 RPL35 RPL35A RPL36 RPL36A RPL37 RPL37A RPL38 RPL39 RPL4 RPL41 RPL5 RPL6 RPL7 RPL7A RPL8 RPL9 RPLP0 RPLP1 RPLP2 RPS10 RPS11 RPS12 RPS13 RPS14 RPS15 RPS15A RPS16 RPS17 RPS18 RPS19 RPS2 RPS20 RPS21 RPS23 RPS24 RPS25 RPS26 RPS27 RPS27A RPS27L RPS28 RPS29 RPS3 RPS3A RPS4X RPS5 RPS7 RPS8 RPS9 RPSA S100A11 S100A4 S100A6 S100P SBDS SDC1 SDC4 SDCBP2 SEC62 SEMA3B SERINC2 SERPINA1 SERPINB1 SET SFN SH3BGRL3 SKP1 SLC12A2 SLC25A23 SLC25A5 SLC25A6 SLC2A1 SLC7A11 SLC9A1 SLIRP SLPI SMIM14 SMIM22 SNRPD1 SNRPD2 SNRPE SNRPF SNX9 SOD1 SOX4 SPATS2L SPCS1 SPINK1 SPINT1 SPNS2 SPTSSB SQLE SRP14 SSR4 ST13 ST14 STARD10 STK24 STMN1 STXBP2 SUB1 SYTL2 TACSTD2 TAGLN2 TAX1BP3 TCF7L2 TCN1 TES TESC TFF1 TFF2 TFF3 TIMM13 TM4SF1 TMA7 TMBIM1 TMEM256 TMEM54 TMEM63B TMPRSS2 TMSB10 TMSB4X TPI1 TPM1 TPM4 TRMT112 TSC22D1 TSPAN1 TSPAN3 TSPAN8 TUBA1C TXNIP TXNRD1 UBA52 UBB UBL3 UGCG UQCRB UQCRH UQCRQ VAMP8 VASP VCL VEGFA VILL VIM VMP1 VSIG1 VSIG2 WDR1 YBX1 YWHAZ ZFP36
Column: 41467_2022_33165_MOESM4_ESM.xlsx-Cluster_3_Progenitor_cells-List_of_gene_markers_characteristic_of_cluster_3_Progenitor_cells
Caption: 2a. After 6 h, cells were sorted based on GFP signal, resulting in the **3**  Supplementary Dataset 3

Genes (388): ABHD2 ABLIM1 ACTB ACTG1 ACTN4 ADH1C AGRN AHNAK AKAP12 AKR1B10 ALDH3A1 APRT AQP5 AREG ARLN ARPC1A ATF3 ATP5F1A ATP5IF1 ATP5MC3 ATP5ME ATP5MF ATP5MJ ATP5MK ATP5PO B2M B4GALNT3 B4GALT1 BCL3 BHLHE40 BIRC3 BSG BTF3 C12orf75 C19orf33 C19orf53 C1QBP CA2 CAMK2N1 CCL26 CD24 CD55 CD59 CD63 CD99 CDH1 CDKN1A CEACAM5 CFL1 CHCHD2 CHMP5 CLDN18 CLDN4 CLDN7 CLIC1 COX4I1 COX7B COX7C COXFA4 COXFA4L3 CST3 CTNNA1 CTNND1 CTSD CTSE CXCL17 CYP2C18 CYP2S1 CYSTM1 DBI DSG2 DSTN DUSP5 EDF1 EEF1A1 EEF1B2 EEF1D EEF2 EFCAB14 EFHD2 EFNA1 EIF1 EIF3E EIF3F ELF3 ENO1 EPHA2 EPS8L1 EZR F11R F2RL1 F3 FA2H FABP5 FAU FLNB FTL FXYD3 GAPDH GDF15 GFPT1 GKN1 GKN2 GOLM1 GPRC5A GSN H1-2 H2AZ1 H3-3B H4C3 HLA-A HLA-B HLA-E HMGB1 HMGN1 HMGN2 HMGN3 HNRNPA1 HNRNPA2B1 HPGD HSP90AA1 HSP90AB1 HSP90B1 HSPA1A HSPA8 HSPB1 HSPD1 HSPE1 ID1 IFI27 IFI6 IFNGR2 IGFBP2 IL32 ISG15 ISG20 ITGA2 ITGAV ITGB1 ITPR3 JUNB JUND JUP KCNK1 KLF2 KLF4 KLF6 KRT18 KRT7 LAMA3 LAMB3 LAMC2 LDHA LDHB LDLR LGALS4 LIPH LMO7 LPCAT4 LSM5 LSR LY6E LYZ MAL2 MAP1LC3B MIDN MIF MLPH MMP14 MSMO1 MT-ATP6 MT-CO3 MT-ND1 MT-ND2 MT-ND3 MT1F MT1G MT1X MT2A MUC1 MUC5AC MUC6 MUCL3 MXD1 MYL12A MYL12B MYL6 MYRF MZT2B NACA NAP1L1 NDRG1 NDUFS5 NFKBIA NHERF2 NME1 NPM1 NQO1 NUDC OPTN OST4 PABPC1 PARD6B PARK7 PCLAF PDCD6IP PDIA6 PGC PHGR1 PIGR PKM PLAC8 PLAUR PLEC PLXNB2 POLR2L PPA1 PPIA PPIB PPP2CB PRDX2 PRDX3 PRSS1 PRSS2 PRSS3 PRSS8 PSAP PSCA PTMA PTP4A2 QSOX1 RAB11FIP1 RACK1 RAMP1 RAN RANBP1 RAP2B RFLNA RHOA RHOB RHOC RHOF RNASE1 RNF128 RPL10 RPL10A RPL11 RPL12 RPL13 RPL13A RPL14 RPL15 RPL18 RPL18A RPL19 RPL21 RPL22 RPL22L1 RPL23 RPL23A RPL24 RPL26 RPL27 RPL27A RPL28 RPL29 RPL3 RPL30 RPL31 RPL32 RPL34 RPL35 RPL35A RPL36 RPL36A RPL36AL RPL37 RPL37A RPL38 RPL39 RPL4 RPL41 RPL5 RPL6 RPL7 RPL7A RPL8 RPL9 RPLP0 RPLP1 RPLP2 RPS10 RPS11 RPS12 RPS13 RPS14 RPS15 RPS15A RPS16 RPS17 RPS18 RPS19 RPS2 RPS20 RPS21 RPS23 RPS24 RPS25 RPS26 RPS27 RPS27A RPS27L RPS28 RPS29 RPS3 RPS3A RPS4X RPS5 RPS6 RPS7 RPS8 RPS9 RPSA S100A11 S100A4 S100A6 S100P SDC4 SDCBP2 SERBP1 SERF2 SERPINA1 SERPINB2 SFN SH3BGRL3 SLC25A23 SLC25A5 SLC25A6 SLC7A11 SLC9A1 SLIRP SLPI SMIM14 SMIM22 SNRPD1 SNRPE SNRPF SNRPG SOD1 SPATS2L SPINK1 SPINT1 SRP14 SSR4 STARD10 STMN1 TACSTD2 TAGLN2 TAPBP TBCA TCN1 TFF1 TFF2 TFF3 TIMM13 TMA7 TMBIM1 TMEM63B TMSB10 TMSB4X TPI1 TPM4 TSPAN3 TSPAN8 TUBA1C TXNIP TXNRD1 UBA52 UQCRB UQCRH UQCRQ VAMP8 VILL VSIG1 VSIG2 WFDC2 YBX1 ZFP36
Column: 41467_2022_33165_MOESM4_ESM.xlsx-Cluster_4_Dif_pit_cells-List_of_gene_markers_characteristic_of_cluster_4_Differenciated_pit_cells
Caption: 2a. After 6 h, cells were sorted based on GFP signal, resulting in the **3**  Supplementary Dataset 3

Genes (12): CAMP DEFB1 GKN1 GKN2 ITLN1 LCN2 MUC5AC MUC6 OLFM4 PGC PSCA REG3G
Column: 41467_2022_33165_MOESM7_ESM.xlsx-Statistical_analysis-Unnamed_2
Caption: and organoid lines indicated in figure legends. Statistical analysis was performed using Prism Software (v**6**)  Supplementary Dataset 6

Genes (2185): AAMDC AAMP ABCC3 ABHD17C ABHD2 ABHD3 ABLIM1 ABRACL ACAA1 ACADM ACADVL ACAT2 ACLY ACOX1 ACP1 ACSL1 ACSL3 ACTB ACTG1 ACTN1 ACTN4 ACTR2 ACTR3 ADAM10 ADAM9 ADAR ADD3 ADGRF1 ADH1C ADI1 ADIPOR2 ADIRF ADM ADRM1 AFDN AFF4 AGPAT2 AGR2 AGR3 AGRN AHCY AHCYL1 AHNAK AHR AIFM2 AIMP1 AJUBA AK1 AK2 AK3 AK4 AK6 AKAP12 AKAP13 AKAP9 AKIRIN1 AKR1A1 AKR1B10 AKR1C1 AKR1C2 AKR1C3 AKR7A3 ALDH1A1 ALDH1A3 ALDH2 ALDH3A1 ALDH3A2 ALDOA ALG5 ALKBH5 ALKBH7 AMD1 AMN ANAPC11 ANAPC16 ANG ANKRD11 ANKRD12 ANKRD36C ANKRD37 ANLN ANP32A ANP32B ANP32E ANXA1 ANXA10 ANXA11 ANXA2 ANXA3 ANXA4 ANXA5 ANXA7 AP1S1 AP2B1 AP2M1 AP2S1 AP3S1 APEH APEX1 APH1A APIP APLP2 APOL1 APP APRT AQP5 AREG ARF1 ARF3 ARF4 ARF5 ARF6 ARGLU1 ARHGAP18 ARHGAP5 ARHGDIA ARL1 ARL4A ARL4C ARL5A ARL6IP1 ARL6IP4 ARL6IP5 ARLN ARPC1A ARPC1B ARPC2 ARPC3 ARPC4 ARPC5 ARPC5L ARPP19 ASAH1 ASNS ASPH ASS1 ATF3 ATF4 ATOX1 ATP11B ATP13A3 ATP1A1 ATP1B1 ATP1B3 ATP2A2 ATP5F1A ATP5F1B ATP5F1C ATP5F1D ATP5F1E ATP5IF1 ATP5MC1 ATP5MC2 ATP5MC3 ATP5ME ATP5MF ATP5MG ATP5MJ ATP5MK ATP5PB ATP5PD ATP5PF ATP5PO ATP6AP2 ATP6V0B ATP6V0E1 ATP6V1A ATP6V1D ATP6V1E1 ATP6V1F ATP6V1G1 ATP8B1 ATRAID ATRX AUP1 AURKAIP1 AVPI1 AZGP1 AZIN1 B2M B4GALNT3 B4GALT1 BACE2 BAD BAG1 BAIAP2L1 BANF1 BAX BBC3 BBLN BBX BCAP31 BCAR1 BCAS1 BCL10 BCL2L1 BCL2L15 BCL3 BCLAF1 BEX3 BHLHE40 BID BIK BIN1 BIRC2 BIRC3 BIRC5 BLOC1S1 BLOC1S2 BLVRB BMP2 BNIP3 BNIP3L BNIP5 BOLA3 BPIFB1 BRD2 BRI3 BRK1 BSG BTF3 BTF3L4 BTG1 BTG2 BTG3 BUB3 BUD23 BUD31 BZW1 C11orf58 C12orf57 C12orf75 C19orf33 C19orf53 C1D C1GALT1 C1QBP C6orf132 C6orf62 C9orf152 CA12 CA2 CA9 CAB39 CACYBP CALM1 CALM2 CALM3 CALR CAMK2N1 CAMTA1 CANX CAP1 CAPG CAPN1 CAPN2 CAPN8 CAPNS1 CAPZA1 CAPZA2 CAPZB CARHSP1 CASP3 CASP7 CAST CAT CAVIN1 CAVIN3 CBX3 CCAR1 CCDC107 CCDC124 CCDC186 CCDC47 CCL20 CCL26 CCN2 CCNB1 CCNC CCND1 CCNDBP1 CCNG1 CCNI CCNL1 CCT2 CCT3 CCT4 CCT5 CCT6A CCT7 CCT8 CD151 CD164 CD24 CD2AP CD320 CD44 CD46 CD47 CD55 CD59 CD63 CD74 CD81 CD82 CD9 CD99 CDC20 CDC37 CDC42 CDC42EP1 CDC42EP5 CDC50A CDH1 CDK1 CDK2AP2 CDK6 CDKN1A CDKN3 CDV3 CEACAM5 CEBPB CEBPG CELF1 CENPF CENPW CERS6 CFDP1 CFL1 CFLAR CHCHD1 CHCHD10 CHCHD2 CHCHD5 CHCHD7 CHMP1B CHMP2A CHMP2B CHMP3 CHMP4A CHMP4B CHMP5 CHP1 CHPT1 CHURC1 CIAO2B CIB1 CIRBP CIRSR CISD1 CISD2 CISD3 CKAP4 CKB CKLF CKS1B CKS2 CLDN1 CLDN18 CLDN23 CLDN4 CLDN7 CLIC1 CLIC3 CLIC4 CLINT1 CLK1 CLPP CLTA CLTB CLTC CLU CMBL CMC1 CMC2 CMIP CMPK1 CMTM6 CNBP CNIH1 CNIH4 CNN2 CNN3 CNPY2 COA3 COA4 COMMD6 COMT COMTD1 COPA COPB1 COPB2 COPE COPG1 COPS9 COPZ1 CORO1B CORO1C COTL1 COX14 COX17 COX20 COX4I1 COX5A COX5B COX6A1 COX6B1 COX6C COX7A2 COX7A2L COX7B COX7C COX8A COXFA4 COXFA4L3 CPD CPNE1 CRB3 CREB3L1 CREB5 CREBRF CRELD2 CRIP1 CSDE1 CSNK1A1 CSNK1E CSNK2B CSRP1 CST3 CSTB CTDNEP1 CTDSPL CTNNA1 CTNNAL1 CTNNB1 CTNNBIP1 CTNND1 CTSB CTSC CTSD CTSE CTSH CTSZ CTTN CUTA CWC15 CWC27 CXADR CXCL1 CXCL16 CXCL17 CXCL2 CXCL3 CXCL5 CXCL8 CXCR4 CYB5A CYB5B CYB5R3 CYBA CYC1 CYCS CYP1B1 CYP2C18 CYP2S1 CYP3A5 CYSTM1 DAD1 DAP DAPK3 DARS1 DAZAP2 DBI DCAF7 DCTN3 DCTN6 DCTPP1 DCXR DDA1 DDAH1 DDB1 DDIT3 DDIT4 DDOST DDR1 DDRGK1 DDT DDX17 DDX18 DDX21 DDX24 DDX3X DDX5 DEGS2 DEK DEPP1 DGUOK DHCR24 DHFR DHRS7 DHX15 DHX9 DIPK1C DKK1 DLD DMAC1 DMKN DNAJA1 DNAJB1 DNAJB11 DNAJB6 DNAJB9 DNAJC1 DNAJC10 DNAJC15 DNAJC7 DNAJC8 DNM2 DNPH1 DPM3 DPY30 DPYSL2 DRAP1 DSG2 DSP DSTN DTYMK DUSP1 DUSP3 DUSP4 DUSP5 DUT DYNC1H1 DYNC1I2 DYNC1LI2 DYNC2I2 DYNLL1 DYNLRB1 DYNLT1 EAPP EBNA1BP2 EBP ECE1 ECH1 ECHS1 ECT2 EDEM3 EDF1 EDN1 EDN2 EEF1A1 EEF1B2 EEF1D EEF1E1 EEF2 EEIG1 EFCAB14 EFHD2 EFNA1 EFNB2 EGLN3 EGR1 EHD4 EI24 EID1 EIF1 EIF1AX EIF1B EIF2S2 EIF2S3 EIF3A EIF3B EIF3D EIF3E EIF3F EIF3G EIF3H EIF3I EIF3J EIF3K EIF3L EIF3M EIF4A1 EIF4A2 EIF4A3 EIF4B EIF4E EIF4E2 EIF4EBP1 EIF4EBP2 EIF4G1 EIF4G2 EIF4H EIF5 EIF5A EIF5AL1 EIF5B EIF6 ELAPOR1 ELAVL1 ELF1 ELF3 ELOB ELOC EMC10 EMC4 EMC6 EMC7 EMP2 ENC1 ENO1 ENSA ENY2 EPB41L1 EPCAM EPHA2 EPPK1 EPS8 EPS8L1 EPS8L2 ERBB3 ERBIN ERG28 ERGIC1 ERGIC3 ERH ERN2 ERO1A ERP29 ERP44 ERRFI1 ESD ETFA ETFB ETHE1 ETNK1 ETS2 EWSR1 EZR F11R F2RL1 F3 FA2H FAAP20 FABP5 FADS1 FADS2 FAM107B FAM120A FAM13A FAM162A FAM177A1 FAM3B FAM3C FAR1 FASN FAU FBL FBLIM1 FBXO2 FBXW5 FCGRT FDFT1 FDPS FDX1 FGFBP1 FHL2 FIS1 FKBP1A FKBP2 FKBP3 FKBP8 FLNA FLNB FOS FOSL2 FOXA2 FOXA3 FOXO3 FOXP1 FRG1 FTH1 FTL FUCA2 FUS FUT2 FXYD3 FXYD5 G3BP1 GABARAP GABARAPL2 GADD45A GADD45GIP1 GALE GALNT3 GALNT5 GALNT6 GALNT7 GAMT GAPDH GATA6 GATM GCC2 GCHFR GCLC GCLM GCNT3 GCSH GDF15 GDI2 GFPT1 GFUS GGCT GHITM GIPC1 GKN1 GKN2 GLO1 GLRX3 GLUL GMDS GMNN GNAI2 GNAI3 GNAQ GNAS GNB1 GNB2 GNG12 GNG5 GNL3 GNPNAT1 GOLGA4 GOLGB1 GOLM1 GOLPH3 GPBP1 GPD2 GPI GPR160 GPRC5A GPRC5B GPRC5C GPX1 GPX2 GPX4 GRN GRSF1 GSN GSPT1 GSTA1 GSTK1 GSTM3 GSTM4 GSTO1 GSTP1 GTF2A2 GTF2I GTF3A GTF3C6 GUK1 GULP1 H1-0 H1-10 H1-2 H2AJ H2AZ1 H2AZ2 H3-3A H3-3B H4C3 HACD3 HADHA HAS3 HCFC1R1 HDAC1 HDAC2 HDGF HDLBP HEBP2 HERPUD1 HES1 HEXB HEXIM1 HIF1A HIGD1A HIGD2A HILPDA HINT1 HINT2 HIPK2 HK2 HLA-A HLA-B HLA-C HLA-E HM13 HMGA1 HMGB1 HMGB2 HMGB3 HMGCR HMGCS1 HMGCS2 HMGN1 HMGN2 HMGN3 HMOX1 HNMT HNRNPA0 HNRNPA1 HNRNPA2B1 HNRNPA3 HNRNPAB HNRNPC HNRNPD HNRNPDL HNRNPF HNRNPH1 HNRNPK HNRNPL HNRNPM HNRNPR HNRNPU HNRNPUL1 HNRNPUL2 HOOK3 HP1BP3 HPCAL1 HPGD HS3ST1 HSBP1 HSBP1L1 HSD17B11 HSD17B12 HSD17B4 HSP90AA1 HSP90AB1 HSP90B1 HSPA1A HSPA1B HSPA5 HSPA6 HSPA8 HSPA9 HSPB1 HSPD1 HSPE1 HSPH1 HYOU1 IARS2 IBTK ICAM1 ID1 ID2 ID3 IDH1 IDI1 IER2 IER3 IER3IP1 IFI27 IFI6 IFIT1 IFITM2 IFITM3 IFNGR1 IFNGR2 IFT25 IGBP1 IGFBP2 IL18 IL1RN IL32 IL33 ILF2 ILK IMP3 IMPA2 IMPDH2 INF2 ING2 INO80C INSIG1 INSIG2 IPO7 IQGAP1 IRAK1 IRF1 IRF2BP2 ISCU ISG15 ISG20 ISOC2 IST1 ITGA2 ITGA6 ITGAV ITGB1 ITGB4 ITGB8 ITLN1 ITM2B ITM2C ITPR3 ITPRID2 JAG1 JAK1 JPT1 JTB JUN JUNB JUND JUP KARS1 KCNE3 KCNK1 KDELR1 KDELR2 KDM3A KGD4 KHDRBS1 KIF1C KIF20B KIF5B KLF2 KLF3 KLF4 KLF5 KLF6 KLK7 KMT2E KNOP1 KPNA2 KPNB1 KRAS KRT10 KRT18 KRT19 KRT6B KRT7 KRT8 KRTCAP2 KTN1 LAMA3 LAMB3 LAMC2 LAMP1 LAMP2 LAMTOR1 LAMTOR2 LAMTOR3 LAMTOR4 LAMTOR5 LAPTM4A LARP1 LASP1 LBH LCN2 LDHA LDHB LDLR LEPROT LGALS1 LGALS3 LGALS3BP LGALS4 LGMN LIMA1 LIPH LITAF LLGL2 LMAN1 LMAN2 LMNA LMO4 LMO7 LPCAT4 LPIN1 LPP LRP10 LRPAP1 LRRC59 LRRC75A LRRFIP1 LSM2 LSM3 LSM4 LSM5 LSM7 LSM8 LSR LSS LTA4H LTAP1 LTB LUC7L3 LY6E LYPLA1 LYZ MACC1 MACF1 MACROH2A1 MAGED1 MAGI1 MAGOH MAL2 MANF MAP1LC3B MAP2K3 MAP3K13 MAP4 MAP4K4 MAPK1 MARCKS MARCKSL1 MBP MCL1 MCM3 MCM7 MCRIP2 MCTS1 MDH1 MDH2 MDK ME1 MEAF6 MECOM MED28 METAP2 METTL26 METTL9 MGAT1 MGAT4B MGLL MGST1 MGST2 MGST3 MIA MICOS10 MICOS13 MID1IP1 MIDN MIEN1 MIF MISP MKI67 MKKS MKNK2 MKRN1 MLEC MLF2 MLPH MMADHC MMP14 MMP24OS MMP7 MOB1A MOB4 MORF4L1 MORF4L2 MPC1 MPC2 MPST MRFAP1 MRPL12 MRPL13 MRPL14 MRPL17 MRPL18 MRPL20 MRPL22 MRPL23 MRPL27 MRPL3 MRPL32 MRPL33 MRPL34 MRPL41 MRPL42 MRPL50 MRPL51 MRPL52 MRPL54 MRPL57 MRPS12 MRPS15 MRPS16 MRPS18C MRPS21 MRPS26 MRPS33 MRPS34 MRPS35 MRPS6 MSI2 MSMB MSMO1 MT-ATP6 MT-CO1 MT-CO2 MT-CO3 MT-CYB MT-ND1 MT-ND2 MT-ND3 MT-ND4 MT-ND4L MT-ND5 MT-ND6 MT1A MT1E MT1F MT1G MT1H MT1M MT1X MT2A MTCH1 MTCH2 MTDH MTHFD2 MTHFS MTIF3 MTLN MUC1 MUC13 MUC5AC MUC6 MUCL3 MVD MVP MXD1 MYADM MYC MYDGF MYEOV MYH14 MYH9 MYL12A MYL12B MYL6 MYL9 MYO1C MYO5B MYO6 MYOF MYRF MZT2A MZT2B N4BP2L2 NAA10 NAA20 NAA38 NAA50 NACA NAMPT NANS NAP1L1 NAPRT NARS1 NASP NAXE NBDY NBEAL1 NBL1 NCKAP1 NCOA4 NCOA7 NCOR1 NDFIP1 NDFIP2 NDRG1 NDUFA1 NDUFA10 NDUFA11 NDUFA13 NDUFA2 NDUFA3 NDUFA5 NDUFA6 NDUFA7 NDUFA8 NDUFAB1 NDUFAF8 NDUFB1 NDUFB10 NDUFB11 NDUFB2 NDUFB3 NDUFB4 NDUFB5 NDUFB6 NDUFB7 NDUFB8 NDUFB9 NDUFC1 NDUFC2 NDUFS2 NDUFS3 NDUFS4 NDUFS5 NDUFS6 NDUFS7 NDUFS8 NDUFV1 NDUFV2 NECTIN2 NEDD4L NEDD8 NEDD9 NEFL NENF NET1 NFE2L2 NFIB NFKB1 NFKBIA NHERF1 NHERF2 NHP2 NHSL3 NIBAN2 NICOL1 NKTR NME1 NOL7 NONO NOP10 NOP53 NOP56 NPC2 NPDC1 NPM1 NPTN NQO1 NR0B2 NR1D1 NR1D2 NR2F6 NSA2 NT5C NT5C3A NUCB2 NUCKS1 NUCLEOLIN NUDC NUDT21 NUDT4 NUDT5 NUDT8 NUPR1 NUSAP1 NUTF2 OAS1 OAT OAZ1 OCIAD1 OCIAD2 OCLN OGA OLA1 ONECUT3 OPTN OS9 OSER1 OSMR OST4 OSTC OTUB1 OXSR1 P4HB PA2G4 PABPC1 PABPC4 PABPN1 PACSIN2 PAFAH1B1 PAFAH1B2 PAICS PAIP1 PAIP2 PALLD PAM PANK3 PAPOLA PAPSS1 PARD6B PARK7 PBDC1 PCBD1 PCBP1 PCBP2 PCLAF PCMT1 PCNA PCNP PCSK7 PDAP1 PDCD10 PDCD5 PDCD6 PDCD6IP PDE4C PDGFA PDIA3 PDIA4 PDIA6 PDLIM1 PDLIM4 PDLIM5 PDXDC1 PDXK PDZD8 PEBP1 PERP PET100 PFDN2 PFDN4 PFDN5 PFKFB3 PFKL PFKP PFN1 PGAM1 PGC PGD PGK1 PGLS PGP PGRMC1 PGRMC2 PHACTR2 PHB1 PHB2 PHGDH PHGR1 PHIP PHKG1 PHLDA1 PHLDA2 PHLDA3 PHPT1 PI3 PIGR PIH1D1 PIM1 PIM3 PIN4 PKIB PKM PKN2 PKP3 PLA2G10 PLAAT3 PLAC8 PLAU PLAUR PLEC PLEKHJ1 PLK1 PLK2 PLOD2 PLP2 PLPP2 PLS1 PLXNB2 PNISR PNKD PNN PNPLA2 PNRC1 PNRC2 POLE4 POLR1D POLR2E POLR2F POLR2H POLR2I POLR2J POLR2K POLR2L POMP POP7 POU2AF1 PPA1 PPA2 PPARD PPARG PPARGC1A PPCS PPDPF PPIA PPIB PPIC PPIG PPM1G PPP1CA PPP1CB PPP1CC PPP1R14B PPP1R15A PPP2CA PPP2CB PPP2R1A PPP2R2A PPP3CA PPP4C PPP4R2 PRC1 PRDX1 PRDX2 PRDX3 PRDX4 PRDX5 PRDX6 PRELID1 PRELID3B PRKAR1A PRKCI PRMT1 PROM1 PRPF38B PRPF40A PRR13 PRRC2C PRSS1 PRSS2 PRSS22 PRSS3 PRSS8 PSAP PSAT1 PSCA PSENEN PSMA1 PSMA2 PSMA3 PSMA4 PSMA5 PSMA7 PSMB1 PSMB2 PSMB3 PSMB4 PSMB5 PSMB6 PSMB7 PSMB8 PSMC1 PSMC3 PSMC4 PSMC5 PSMC6 PSMD1 PSMD11 PSMD14 PSMD2 PSMD4 PSMD7 PSMD8 PSME1 PSME2 PTBP1 PTBP3 PTGES3 PTGR1 PTMA PTMS PTOV1 PTP4A1 PTP4A2 PTPRF PTRHD1 PTS PTTG1 PTTG1IP PUM1 PYCARD PYCR1 PYURF QSOX1 RAB10 RAB11A RAB11B RAB11FIP1 RAB13 RAB14 RAB18 RAB1A RAB25 RAB27B RAB2A RAB32 RAB40B RAB5A RAB5B RAB5C RAB5IF RAB7A RAB9A RABAC1 RABGGTB RAC1 RACK1 RAD21 RAD23A RAD23B RALA RALBP1 RALY RAMP1 RAN RANBP1 RAP1A RAP2B RASEF RASSF3 RASSF6 RASSF7 RBBP4 RBBP7 RBCK1 RBIS RBM17 RBM25 RBM3 RBM39 RBM47 RBM8A RBMS1 RBMX RBPJ RBX1 RDH11 RDX REEP5 REG1A REG4 RER1 RETREG1 RETSAT RFLNA RGS5 RHEB RHOA RHOB RHOBTB3 RHOC RHOD RHOF RHPN2 RIOK3 RNASE1 RNASEH2C RND3 RNF103 RNF128 RNF145 RNF181 RNF19A RNF213 RNF5 RNF7 RNMT RNPEP RNPS1 ROCK1 ROMO1 RPA3 RPL10 RPL10A RPL11 RPL12 RPL13 RPL13A RPL14 RPL15 RPL17 RPL18 RPL18A RPL19 RPL21 RPL22 RPL22L1 RPL23 RPL23A RPL24 RPL26 RPL27 RPL27A RPL28 RPL29 RPL3 RPL30 RPL31 RPL32 RPL34 RPL35 RPL35A RPL36 RPL36A RPL36AL RPL37 RPL37A RPL38 RPL39 RPL4 RPL41 RPL5 RPL6 RPL7 RPL7A RPL8 RPL9 RPLP0 RPLP1 RPLP2 RPN1 RPN2 RPS10 RPS11 RPS12 RPS13 RPS14 RPS15 RPS15A RPS16 RPS17 RPS18 RPS19 RPS19BP1 RPS2 RPS20 RPS21 RPS23 RPS24 RPS25 RPS26 RPS27 RPS27A RPS27L RPS28 RPS29 RPS3 RPS3A RPS4X RPS5 RPS6 RPS7 RPS8 RPS9 RPSA RRBP1 RRM1 RRM2 RSF1 RSL1D1 RSL24D1 RSRC2 RTF1 RTN3 RTN4 RTRAF RWDD1 S100A10 S100A11 S100A13 S100A14 S100A16 S100A2 S100A3 S100A4 S100A6 S100P SAP18 SAR1A SAR1B SARAF SAT1 SAT2 SAV1 SBDS SCAND1 SCD SCNN1A SCOC SCP2 SDC1 SDC4 SDCBP SDCBP2 SDF2L1 SDF4 SDHB SDHC SDHD SEC11A SEC11C SEC23B SEC61A1 SEC61B SEC61G SEC62 SEL1L3 SELENBP1 SELENOH SELENOK SELENOS SELENOT SELENOW SEMA3B SERBP1 SERF2 SERINC1 SERINC2 SERINC3 SERP1 SERPINA1 SERPINB1 SERPINB2 SERPINB6 SET SF1 SF3B1 SF3B2 SF3B5 SF3B6 SFN SFPQ SFT2D1 SFTA2 SH3BGRL SH3BGRL2 SH3BGRL3 SH3GLB1 SH3KBP1 SH3RF1 SHMT2 SHROOM3 SINHCAF SIVA1 SKA2 SKP1 SLBP SLC12A2 SLC12A7 SLC16A3 SLC1A5 SLC20A1 SLC20A2 SLC25A1 SLC25A23 SLC25A24 SLC25A3 SLC25A39 SLC25A5 SLC25A6 SLC2A1 SLC30A1 SLC38A1 SLC38A2 SLC39A1 SLC39A14 SLC39A7 SLC3A2 SLC44A1 SLC44A4 SLC6A8 SLC7A11 SLC9A1 SLC9D1 SLIRP SLK SLPI SLTM SMAD2 SMAD3 SMAGP SMARCA5 SMC3 SMC4 SMDT1 SMIM14 SMIM15 SMIM20 SMIM22 SMIM24 SMIM26 SMIM7 SMS SND1 SNF8 SNRNP27 SNRNP70 SNRPB SNRPB2 SNRPC SNRPD1 SNRPD2 SNRPD3 SNRPE SNRPF SNRPG SNU13 SNX2 SNX3 SNX5 SNX6 SNX9 SOD1 SOD2 SON SORBS2 SOX21 SOX4 SOX9 SPAG16 SPAG7 SPATS2L SPCS1 SPCS2 SPCS3 SPDEF SPG21 SPINK1 SPINK4 SPINT1 SPINT2 SPNS2 SPRING1 SPTAN1 SPTBN1 SPTSSA SPTSSB SQLE SQSTM1 SREK1 SREK1IP1 SRI SRM SRP14 SRP19 SRP72 SRP9 SRPK1 SRRM1 SRRM2 SRSF1 SRSF10 SRSF11 SRSF2 SRSF3 SRSF4 SRSF5 SRSF6 SRSF7 SRSF9 SSB SSBP1 SSNA1 SSR1 SSR2 SSR3 SSR4 SSU72 ST13 ST14 ST6GALNAC1 STARD10 STAU1 STC1 STK17A STK24 STMN1 STMP1 STOML2 STRAP STUB1 STX3 STXBP2 SUB1 SUCLG1 SUCLG2 SUMF2 SUMO1 SUMO2 SUMO3 SURF4 SVIP SYAP1 SYF2 SYNCRIP SYNE2 SYNGR2 SYNJ2 SYPL1 SYTL2 TACSTD2 TAF1D TAGLN TAGLN2 TALDO1 TAPBP TARS1 TAX1BP1 TAX1BP3 TBCA TBCB TBL1XR1 TC2N TCEA1 TCEAL8 TCEAL9 TCF25 TCF4 TCF7L2 TCN1 TCP1 TECR TENT5A TES TESC TFDP1 TFF1 TFF2 TFF3 TFG TGFBR2 TGIF1 TGOLN2 THBS1 TIMM10 TIMM13 TIMM17A TIMM8B TIMP1 TINAGL1 TJP1 TJP2 TK1 TKT TLE5 TLNRD1 TM4SF1 TM9SF2 TM9SF3 TMA7 TMBIM1 TMBIM4 TMBIM6 TMC5 TMCO1 TMED10 TMED2 TMED3 TMED4 TMED7 TMED9 TMEM106C TMEM123 TMEM134 TMEM141 TMEM147 TMEM14A TMEM14B TMEM14C TMEM160 TMEM165 TMEM167A TMEM179B TMEM181 TMEM183A TMEM184B TMEM205 TMEM208 TMEM219 TMEM238L TMEM248 TMEM256 TMEM258 TMEM33 TMEM50A TMEM54 TMEM59 TMEM63B TMEM97 TMEM9B TMOD3 TMPO TMPRSS2 TMPRSS4 TMSB10 TMSB4X TMT1A TNFAIP2 TNFAIP3 TNFRSF12A TNFRSF1A TNFRSF21 TNFSF9 TNIP1 TNNC1 TNPO1 TNRC6B TOB1 TOMM20 TOMM22 TOMM5 TOMM7 TOP1 TOP2A TOR1AIP2 TP53I11 TPD52 TPI1 TPM1 TPM2 TPM3 TPM4 TPRKB TPT1 TRA2B TRAF4 TRAM1 TRAPPC1 TRAPPC2L TRAPPC4 TRIM16 TRIM2 TRIM28 TRIOBP TRIR TRMT112 TSC22D1 TSG101 TSPAN1 TSPAN13 TSPAN15 TSPAN3 TSPAN8 TSPO TSPYL1 TST TSTD1 TTC3 TTLL12 TTYH3 TUBA1A TUBA1B TUBA1C TUBA4A TUBB TUBB2A TUBB4B TUFM TWF1 TXN TXN2 TXNDC12 TXNDC17 TXNIP TXNL1 TXNL4A TXNRD1 TYMS U2SURP UBA1 UBA52 UBALD2 UBB UBC UBD UBE2B UBE2C UBE2D2 UBE2D3 UBE2E1 UBE2E3 UBE2H UBE2I UBE2K UBE2L3 UBE2M UBE2N UBE2R2 UBE2S UBL3 UBL5 UBXN1 UBXN4 UCHL3 UCP2 UFC1 UFM1 UGCG UGDH UGP2 UGT2B15 UPK1B UQCC2 UQCC3 UQCC5 UQCR10 UQCR11 UQCRB UQCRC1 UQCRC2 UQCRFS1 UQCRH UQCRQ USP16 USP22 UXT VAMP8 VAPA VASP VCL VCP VDAC1 VDAC2 VDAC3 VEGFA VIL1 VILL VIM VKORC1 VMP1 VPS26A VPS28 VPS29 VPS35 VSIG1 VSIG2 VTI1B WAC WAPL WASF2 WASL WDR1 WDR33 WDR45B WDR83OS WEE1 WFDC2 WSB1 WTAP XBP1 XRCC5 XRCC6 YAP1 YBX1 YBX3 YIF1A YIPF3 YTHDC1 YTHDF2 YWHAB YWHAE YWHAH YWHAQ YWHAZ YY1 ZBTB7A ZC3H11A ZC3H15 ZDHHC12 ZDHHC20 ZFAND2A ZFAND5 ZFAND6 ZFP36 ZFP36L1 ZFP36L2 ZG16B ZKSCAN1 ZMAT3 ZNF207 ZNF292 ZNF503 ZNF593 ZNF706 ZNHIT1 ZWINT ZYX
Column: 41467_2022_33165_MOESM6_ESM.xlsx-DEG_list-List_of_differentially_expressed_genes_in_the_differenciated_pit_cells_cluster
Caption: 4 with the less differentiated cells (clusters 1–3) identified 19 differentially expressed genes (DEG), **5**  Supplementary Dataset 5

Paper: PMC9535007 (part 2 of 2)
